Paper: PMC9437039
Source: Rummagene, which extracts columns of genes from supplementary tables. Genes are given as human symbols even where the study used another organism, and not in the table's order.

Column: 41598_2022_19242_MOESM1_ESM.docx-4-Gene_name
Caption: oxidoreductase (Por) gene for a humanized liver mouse model. To conditionally delete floxed exons 5–**1**  Supplementary Information
Genes (25): ABCB1, ABCB11, ABCC2, ABCG2, CYP1A2, CYP2B6, CYP2C19, CYP2C8, CYP2C9, CYP2D6, CYP2E1, CYP3A4, CYP3A5, SLC22A1, SLC22A7, SLC22A9, SLCO1B1, SLCO1B3, UGT1A1, UGT1A4, UGT1A6, UGT1A9, UGT2B15, UGT2B4, UGT2B7
